Paper: PMC10932438
Source: Rummagene, which extracts columns of genes from supplementary tables. Genes are given as human symbols even where the study used another organism, and not in the table's order.

Column: ijms-25-02589.nxml-Table_1-Unnamed_0
Genes (7): IL17A IL10 IL13 IL4 IL22 IL2 IL6
